Paper: PMC4383890
Gene lists read by software from the paper's tables and supplementary files (Rummagene). Names were converted to human gene symbols, whatever the organism studied; row order is not kept.

Column: gku1042.nxml--Unnamed_0
Caption: a wider range of data with data from over 4000 experiments rather than the **2**  Overlap of the microarray-based co-expression compared to the RNA-seq-based co-expressionACAA2ACADMCD4CD8ACDC6CDC7CDCA8PPARAIL10
Genes (9): ACAA2, IL10, ACADM, CDCA8, CDC7, CDC6, CD8A, CD4, PPARA
